Paper: PMC4793536
Gene lists read by software from the paper's tables and supplementary files (Rummagene). Names were converted to human gene symbols, whatever the organism studied; row order is not kept.

Column: 13229_2016_82_MOESM1_ESM.xlsx-HCA-Unnamed_6
Genes (60): ADNP ADSL ANKRD11 ARID1B AUTS2 BCKDK BRAF C12orf57 CC2D1A CHD2 CHD7 DEAF1 DHCR7 DMPK EHMT1 FMR1 FOLR1 FOXG1 FOXP1 GAMT GATM GRIA3 HCN1 HERC2 HOXA1 IQSEC2 KMT2A MAGEL2 MAOA MAP2K1 MBD5 MPLKIP NDP NEXMIF NIPBL PCDH19 POMGNT1 PQBP1 RAB39B RAD21 RAI1 SATB2 SETD5 SGSH SLC6A8 SLC9A6 SMAD4 SMARCA2 SMC1A SMC3 STXBP1 SYNGAP1 TBC1D20 TCF4 TSC2 UBE3A UPF3B VPS13B ZEB2 ZMYND11

Column: 13229_2016_82_MOESM1_ESM.xlsx-VarAut-Unnamed_5
Genes (117): ACSL4 ACY1 AFF2 AHI1 ALDH5A1 ALDH7A1 AP1S2 ARHGEF6 ASL BBS10 BCKDHA BCKDHB BTD CACNA1D CAMTA1 CBS CDKL5 CDON CEP290 CEP41 CHKB CNTNAP2 COG5 CREBBP CTCF CTNNB1 DAG1 DBT DCHS1 DCX DDC DEPDC5 DLG3 DMD DOCK8 DPYD DPYS DYM DYNC1H1 DYRK1A EP300 FGFR2 FH FTSJ1 GABRB3 GDI1 GLYCTK GNS GRIK2 GRIN2A GRIN2B GSS HCFC1 HDAC4 HEPACAM HGSNAT HPD HRAS HSD17B10 HUWE1 IL1RAPL1 KANK1 KCNH1 KCNJ10 KDM5C KDM6A KIF7 KIRREL3 KMT2D L2HGDH LAMB1 MAN1B1 MCPH1 MEF2C METTL23 MKKS MTHFR NAGLU NDN NR2F1 NSD1 NSUN2 OPHN1 PAH PAX6 PGM3 PHF6 PHF8 PIGV POMT1 PRSS12 PTPN11 RELN ROGDI RPGRIP1L SCN2A SCN8A SETBP1 SHH SLC16A2 SLC35C1 SOX10 SOX11 SRCAP STAMBP TCN2 TCTN3 TSPAN7 TUBA1A TUBG1 TUSC3 UPB1 USP9X WASHC5 ZBTB20 ZNF711 ZNF81

Column: 13229_2016_82_MOESM1_ESM.xlsx-HCE-Unnamed_6
Genes (85): AASS ACTB ACTG1 ADK AGA ALDH18A1 ALDH4A1 ALG13 ALG6 ARG1 ARHGEF9 ASPM ASXL1 ATP1A2 ATP1A3 ATP6V0A2 ATR CCDC88C CLN5 CLN8 CLP1 CTSA CUL4B D2HGDH DHCR24 DHFR DPM1 EFTUD2 ELOVL4 EPG5 ERLIN2 FBXL4 GABRA1 GMPPB GRM1 HYCC1 KANSL1 KCNQ2 KCNT1 KCTD7 KIF5C KPTN MGAT2 MLYCD MTR NAGA NDE1 NSDHL OCLN PAK3 PDHA1 PDX1 PGAP2 PGAP3 PHGDH PIGA PIGL PIK3R2 PLP1 PNKP PPT1 RAB18 RANBP2 RNASET2 RTTN SEPSECS SLC19A3 SLC2A1 SMS SNIP1 SPTAN1 ST3GAL5 SZT2 TBCE TECPR2 TRMT10A TUBA8 TUBB2A TUBB3 UBE2A VPS53 WDR45 WDR62 WWOX ZSWIM6

Column: 13229_2016_82_MOESM1_ESM.xlsx-VarEp-Unnamed_5
Genes (69): ADAR ALDH3A2 AP4B1 AP4E1 AP4S1 ARID1A ATIC BSCL2 CACNG2 CDK5RAP2 CHMP1A COG8 COL4A2 COQ8A CSPP1 CYP27A1 DCAF17 DHTKD1 DIP2B DNMT3A EIF2AK3 ESCO2 FGF14 FGFR1 GALE GALT GATAD2B GJC2 GRIN1 HFE IGF1 KAT6B KIFBP LBR LINS1 MANBA MTRR MYCN NECTIN1 NIN NTRK1 PEPD PEX1 PIGO PORCN PPOX PTCH1 PYCR1 RAB23 RAB3GAP1 SAMHD1 SERAC1 SIL1 SLC12A6 SMARCA4 SMARCB1 SOBP SOX3 STIL SYP TAT TBC1D7 TMEM216 TRAPPC9 UBE3B UBR1 VLDLR ZDHHC9 ZIC2

Column: 13229_2016_82_MOESM1_ESM.xlsx-ID_Only-Unnamed_5
Genes (72): AAAS ADAT3 AHDC1 AIFM1 ALX4 AP1S1 AP4M1 ARSL B4GALT1 B4GALT7 BBS7 BRWD3 CA8 CDH15 CLCNKB COG1 COG6 CPLANE1 CRADD CRBN CTDP1 DDHD2 DDX59 DLAT EMD ENTPD1 FGFR3 FTCD GMPPA GNPTAB HPRT1 IDUA IGBP1 INPP5E IRX5 KCNK9 KIF5A KNL1 LARGE1 LARP7 MAN2B1 MED23 MTRFR NRAS PACS1 PDE4D PEX11B PEX6 POLR3B POMT2 PRKAR1A PTDSS1 RIT1 SKI SLC4A4 SOS1 SPTBN2 TAF2 TBX1 TECR THOC6 TMCO1 TMEM237 TMEM67 TTI2 UMPS UQCRQ WDR81 XYLT1 YAP1 ZBTB16 ZBTB24
